Source: Rummagene, which extracts columns of genes from supplementary tables. Genes are given as human symbols even where the study used another organism, and not in the table's order.

Genes (7): PPARG FTO CAPN10 KCNQ1 MC4R TCF7L2 ADIPOQ
Column: 12263_2020_678_MOESM1_ESM.docx-0-
Caption: As shown in supplementary Table **1**  Additional file 1:. Supplementary Table 1 Associations between individual SNPs and cardiometabolic traits

Paper: PMC7552350
